Paper: PMC7131892 (part 62 of 222)
Gene lists read by software from the paper's tables and supplementary files (Rummagene). Names were converted to human gene symbols, whatever the organism studied; row order is not kept.

Column: NIHMS1554664-supplement-Sup_DataSet_5.xlsx-GO_MS-Unnamed_310
Caption: top of the list by performing an incremental enrichment analysis (Methods, see Supplementary Data 4–**5**)  Supplementary Data 5 Gene ontologies of brain disorder risk genes based on cMAGMA
Genes (15): DOK2, ENAH, FAM161A, FZD1, KIF26B, MRPL55, MRTFB, PSMC2, SMAD4, SMG5, STK38L, STMN3, SYCP2, TFB2M, ZFYVE28

Column: NIHMS1554664-supplement-Sup_DataSet_5.xlsx-GO_MS-Unnamed_311
Caption: top of the list by performing an incremental enrichment analysis (Methods, see Supplementary Data 4–**5**)  Supplementary Data 5 Gene ontologies of brain disorder risk genes based on cMAGMA
Genes (14): AKR1C3, CCNB2, GABARAP, INPP5B, MAIP1, MYO5A, PKDCC, SACK1A, SKOR1, SORBS2, SPATA18, TPGS1, TRAPPC10, TSSK1B

Column: NIHMS1554664-supplement-Sup_DataSet_5.xlsx-GO_MS-Unnamed_312
Caption: top of the list by performing an incremental enrichment analysis (Methods, see Supplementary Data 4–**5**)  Supplementary Data 5 Gene ontologies of brain disorder risk genes based on cMAGMA
Genes (15): CCNF, CDK1, CDKN2B, CHUK, CNEP1R1, CTSS, CXADR, DMRTC2, EN1, MTF1, MYH6, SLC34A2, SPATA18, SRC, VPS11

Column: NIHMS1554664-supplement-Sup_DataSet_5.xlsx-GO_MS-Unnamed_313
Caption: top of the list by performing an incremental enrichment analysis (Methods, see Supplementary Data 4–**5**)  Supplementary Data 5 Gene ontologies of brain disorder risk genes based on cMAGMA
Genes (15): CDKN2A, CSNK1E, DCLK2, FZD5, GPAA1, PDLIM5, PSAP, RPL30, SACM1L, SOD1, TMOD4, TRRAP, UBXN1, VPS28, WDR19

Column: NIHMS1554664-supplement-Sup_DataSet_5.xlsx-GO_MS-Unnamed_314
Caption: top of the list by performing an incremental enrichment analysis (Methods, see Supplementary Data 4–**5**)  Supplementary Data 5 Gene ontologies of brain disorder risk genes based on cMAGMA
Genes (15): BMP10, CHCHD4, DNMT3L, FZD5, MMP14, MYO1C, NAPEPLD, NCOR2, NME2, NTRK1, PPP1CB, SHC3, SKI, SYVN1, ZNF804A

Column: NIHMS1554664-supplement-Sup_DataSet_5.xlsx-GO_MS-Unnamed_315
Caption: top of the list by performing an incremental enrichment analysis (Methods, see Supplementary Data 4–**5**)  Supplementary Data 5 Gene ontologies of brain disorder risk genes based on cMAGMA
Genes (15): AKT1, AP2M1, CDK3, COX18, FZD1, GRHL3, KIF13B, MRPS18C, NACA, PPM1N, PYGO2, TCF7L2, TTLL6, USP1, ZNF568

Column: NIHMS1554664-supplement-Sup_DataSet_5.xlsx-GO_MS-Unnamed_316
Caption: top of the list by performing an incremental enrichment analysis (Methods, see Supplementary Data 4–**5**)  Supplementary Data 5 Gene ontologies of brain disorder risk genes based on cMAGMA
Genes (15): AZIN2, BAP1, CD300LG, DNM3, KIF5B, LMOD3, MDP1, MRTFA, MYO1E, PRKDC, PTPRJ, TRIM46, TRIM58, WNT9B, ZNF830

Column: NIHMS1554664-supplement-Sup_DataSet_5.xlsx-GO_MS-Unnamed_317
Caption: top of the list by performing an incremental enrichment analysis (Methods, see Supplementary Data 4–**5**)  Supplementary Data 5 Gene ontologies of brain disorder risk genes based on cMAGMA
Genes (14): ADAR, BMPR2, CSRP1, CYB561A3, DCST1, ITGA1, LMOD1, MAEL, NDUFAF2, NKX6-1, OPA1, PAK1, TCF4, TPPP

Column: NIHMS1554664-supplement-Sup_DataSet_5.xlsx-GO_MS-Unnamed_318
Caption: top of the list by performing an incremental enrichment analysis (Methods, see Supplementary Data 4–**5**)  Supplementary Data 5 Gene ontologies of brain disorder risk genes based on cMAGMA
Genes (14): ACTC1, ADCY10, ARID5A, CLASP2, DVL3, FEZ1, LGR4, PPME1, PRC1, RYK, SLC25A46, STT3B, TBCA, TPCN2

Column: NIHMS1554664-supplement-Sup_DataSet_5.xlsx-GO_MS-Unnamed_319
Caption: top of the list by performing an incremental enrichment analysis (Methods, see Supplementary Data 4–**5**)  Supplementary Data 5 Gene ontologies of brain disorder risk genes based on cMAGMA
Genes (14): ADGRG1, CTSS, GRXCR1, IFT54, MAP6, NDUFS4, OAZ3, PLCD3, PYHIN1, SND1, SPRY1, SPTA1, TAOK2, ZYX

Column: NIHMS1554664-supplement-Sup_DataSet_5.xlsx-GO_MS-Unnamed_320
Caption: top of the list by performing an incremental enrichment analysis (Methods, see Supplementary Data 4–**5**)  Supplementary Data 5 Gene ontologies of brain disorder risk genes based on cMAGMA
Genes (14): DCTN1, DNAI2, DNAJC19, EIF5A2, ELANE, FZD5, GRPEL2, HORMAD1, PEF1, POC1A, PPP2R2A, RYBP, SPTBN4, TIRAP

Column: NIHMS1554664-supplement-Sup_DataSet_5.xlsx-GO_MS-Unnamed_321
Caption: top of the list by performing an incremental enrichment analysis (Methods, see Supplementary Data 4–**5**)  Supplementary Data 5 Gene ontologies of brain disorder risk genes based on cMAGMA
Genes (14): ADRA2A, ANTXR2, DNASE1L3, ELFN1, HDAC3, MZT1, NPY1R, NUP210L, PHF2, PRIMPOL, PSMD6, RPL8, SERPINB5, VANGL2

Column: NIHMS1554664-supplement-Sup_DataSet_5.xlsx-GO_MS-Unnamed_322
Caption: top of the list by performing an incremental enrichment analysis (Methods, see Supplementary Data 4–**5**)  Supplementary Data 5 Gene ontologies of brain disorder risk genes based on cMAGMA
Genes (14): CD226, CREB3L4, DTX3L, FANCG, FLVCR1, FYCO1, HOXC6, ITGA5, MAP10, NIPBL, PPP1R3E, RCHY1, TERT, TUBB8B

Column: NIHMS1554664-supplement-Sup_DataSet_5.xlsx-GO_MS-Unnamed_323
Caption: top of the list by performing an incremental enrichment analysis (Methods, see Supplementary Data 4–**5**)  Supplementary Data 5 Gene ontologies of brain disorder risk genes based on cMAGMA
Genes (14): BICD1, DTX3L, EML6, EN1, GDF9, GPER1, LRPAP1, MAP3K11, MELTF, NCOA6, NPHP1, PDXP, PLPP3, PRPS1L1

Column: NIHMS1554664-supplement-Sup_DataSet_5.xlsx-GO_MS-Unnamed_324
Caption: top of the list by performing an incremental enrichment analysis (Methods, see Supplementary Data 4–**5**)  Supplementary Data 5 Gene ontologies of brain disorder risk genes based on cMAGMA
Genes (14): APEH, BAP1, CITED2, CPAP, GLMP, JAK1, KIF4B, MSX1, NOS3, PGAM5, RAD21L1, SAA1, SLC9B2, SPAG16

Column: NIHMS1554664-supplement-Sup_DataSet_5.xlsx-GO_MS-Unnamed_325
Caption: top of the list by performing an incremental enrichment analysis (Methods, see Supplementary Data 4–**5**)  Supplementary Data 5 Gene ontologies of brain disorder risk genes based on cMAGMA
Genes (14): CACUL1, CEBPA, DNAH12, FBLIM1, FMN1, FZD5, HMGB2, MICALL2, MON1A, NT5C1B-RDH14, RHBDD1, RNF168, SFMBT2, TBX20

Column: NIHMS1554664-supplement-Sup_DataSet_5.xlsx-GO_MS-Unnamed_326
Caption: top of the list by performing an incremental enrichment analysis (Methods, see Supplementary Data 4–**5**)  Supplementary Data 5 Gene ontologies of brain disorder risk genes based on cMAGMA
Genes (13): CDK5, F2RL1, FANCD2, FBXO8, HOXA10, KLC2, LYN, NEDD8-MDP1, NEXN, PTPN14, PYGO2, SHH, TLR3

Column: NIHMS1554664-supplement-Sup_DataSet_5.xlsx-GO_MS-Unnamed_327
Caption: top of the list by performing an incremental enrichment analysis (Methods, see Supplementary Data 4–**5**)  Supplementary Data 5 Gene ontologies of brain disorder risk genes based on cMAGMA
Genes (13): ARPC5, CASP3, CDK5, DCTN2, FMC1, KBTBD8, KMT2B, MYH4, PDE3B, RNF180, SKOR2, STEAP1, TMF1

Column: NIHMS1554664-supplement-Sup_DataSet_5.xlsx-GO_MS-Unnamed_328
Caption: top of the list by performing an incremental enrichment analysis (Methods, see Supplementary Data 4–**5**)  Supplementary Data 5 Gene ontologies of brain disorder risk genes based on cMAGMA
Genes (12): CADM3, CHMP4C, CKAP5, FXN, KLKB1, MCIDAS, MYO15B, POGLUT1, PTTG1, SH2D6, SPATA16, YWHAZ

Column: NIHMS1554664-supplement-Sup_DataSet_5.xlsx-GO_MS-Unnamed_329
Caption: top of the list by performing an incremental enrichment analysis (Methods, see Supplementary Data 4–**5**)  Supplementary Data 5 Gene ontologies of brain disorder risk genes based on cMAGMA
Genes (11): CABS1, CTSB, DDR2, ELF3, FXN, GFM2, GJA1, GTF2A1L, TSHR, TTLL11, USP49

Column: NIHMS1554664-supplement-Sup_DataSet_5.xlsx-GO_MS-Unnamed_330
Caption: top of the list by performing an incremental enrichment analysis (Methods, see Supplementary Data 4–**5**)  Supplementary Data 5 Gene ontologies of brain disorder risk genes based on cMAGMA
Genes (11): AFG2A, BAIAP2, EOMES, GPER1, N4BP2L2, NCSTN, NDUFB6, SGPL1, SHH, TMEM184A, UTRN

Column: NIHMS1554664-supplement-Sup_DataSet_5.xlsx-GO_MS-Unnamed_331
Caption: top of the list by performing an incremental enrichment analysis (Methods, see Supplementary Data 4–**5**)  Supplementary Data 5 Gene ontologies of brain disorder risk genes based on cMAGMA
Genes (11): CAPN2, CEBPA, DCSTAMP, ILK, METTL14, PTPRK, SENP2, STOML2, TMUB1, TUBB6, VCP

Column: NIHMS1554664-supplement-Sup_DataSet_5.xlsx-GO_MS-Unnamed_332
Caption: top of the list by performing an incremental enrichment analysis (Methods, see Supplementary Data 4–**5**)  Supplementary Data 5 Gene ontologies of brain disorder risk genes based on cMAGMA
Genes (11): ATP5F1C, BANK1, CFL2, EID1, INTU, ROPN1L, TAF10, TCP11L1, TMEM67, UBAP1, XIRP2

Column: NIHMS1554664-supplement-Sup_DataSet_5.xlsx-GO_MS-Unnamed_333
Caption: top of the list by performing an incremental enrichment analysis (Methods, see Supplementary Data 4–**5**)  Supplementary Data 5 Gene ontologies of brain disorder risk genes based on cMAGMA
Genes (10): ADAMTS16, BCL2L11, HTRA1, MARCHF8, NDEL1, PDLIM5, PITX2, PRDX3, RMDN1, UBAP1

Column: NIHMS1554664-supplement-Sup_DataSet_5.xlsx-GO_MS-Unnamed_334
Caption: top of the list by performing an incremental enrichment analysis (Methods, see Supplementary Data 4–**5**)  Supplementary Data 5 Gene ontologies of brain disorder risk genes based on cMAGMA
Genes (10): ARF6, CDK5R1, HAND2, PMPCA, PPIB, PRKCB, PTPRR, S100A11, SPATA9, VCP

Column: NIHMS1554664-supplement-Sup_DataSet_5.xlsx-GO_MS-Unnamed_335
Caption: top of the list by performing an incremental enrichment analysis (Methods, see Supplementary Data 4–**5**)  Supplementary Data 5 Gene ontologies of brain disorder risk genes based on cMAGMA
Genes (10): ARPC2, CD8A, HDGFL3, MESP1, NIPBL, POMZP3, PSMC3, RET, STOX1, TBL1XR1

Column: NIHMS1554664-supplement-Sup_DataSet_5.xlsx-GO_MS-Unnamed_336
Caption: top of the list by performing an incremental enrichment analysis (Methods, see Supplementary Data 4–**5**)  Supplementary Data 5 Gene ontologies of brain disorder risk genes based on cMAGMA
Genes (10): ABTB2, MOAP1, NDEL1, NFASC, PIP4P1, RICTOR, SMAD3, STRA8, THY1, TUBAL3

Column: NIHMS1554664-supplement-Sup_DataSet_5.xlsx-GO_MS-Unnamed_337
Caption: top of the list by performing an incremental enrichment analysis (Methods, see Supplementary Data 4–**5**)  Supplementary Data 5 Gene ontologies of brain disorder risk genes based on cMAGMA
Genes (10): AMN, ANGPT1, AURKB, BLCAP, BTRC, CLASP2, CSF2, ISLR2, NDUFB8, PRDM14

Column: NIHMS1554664-supplement-Sup_DataSet_5.xlsx-GO_MS-Unnamed_338
Caption: top of the list by performing an incremental enrichment analysis (Methods, see Supplementary Data 4–**5**)  Supplementary Data 5 Gene ontologies of brain disorder risk genes based on cMAGMA
Genes (10): BAG5, CITED2, HPS6, MMP10, NR6A1, RCC2, RPL9, SP2, TMEM135, TTN

Column: NIHMS1554664-supplement-Sup_DataSet_5.xlsx-GO_MS-Unnamed_339
Caption: top of the list by performing an incremental enrichment analysis (Methods, see Supplementary Data 4–**5**)  Supplementary Data 5 Gene ontologies of brain disorder risk genes based on cMAGMA
Genes (10): ANXA5, BMERB1, CCDC66, CUL5, HEY1, IGF2, NOTCH1, PLEKHF1, PPEF2, YWHAB

Column: NIHMS1554664-supplement-Sup_DataSet_5.xlsx-GO_MS-Unnamed_340
Caption: top of the list by performing an incremental enrichment analysis (Methods, see Supplementary Data 4–**5**)  Supplementary Data 5 Gene ontologies of brain disorder risk genes based on cMAGMA
Genes (10): ANAPC16, ANKRD11, B2M, HERC4, MAP6D1, PHB1, PLK1, RPS14, SHH, TIAM1

Column: NIHMS1554664-supplement-Sup_DataSet_5.xlsx-GO_MS-Unnamed_341
Caption: top of the list by performing an incremental enrichment analysis (Methods, see Supplementary Data 4–**5**)  Supplementary Data 5 Gene ontologies of brain disorder risk genes based on cMAGMA
Genes (10): ATP5MG, CELF1, CIMAP1D, DLC1, EEF1A1, HSP90B1, KMT2D, MRPL16, SOX17, VPS39

Column: NIHMS1554664-supplement-Sup_DataSet_5.xlsx-GO_MS-Unnamed_342
Caption: top of the list by performing an incremental enrichment analysis (Methods, see Supplementary Data 4–**5**)  Supplementary Data 5 Gene ontologies of brain disorder risk genes based on cMAGMA
Genes (10): ACAA2, DLC1, FIGN, GOLGA2, KLK6, NRG1, PDIA3, PLK1, SLC4A2, SPATA25

Column: NIHMS1554664-supplement-Sup_DataSet_5.xlsx-GO_MS-Unnamed_343
Caption: top of the list by performing an incremental enrichment analysis (Methods, see Supplementary Data 4–**5**)  Supplementary Data 5 Gene ontologies of brain disorder risk genes based on cMAGMA
Genes (10): APPL1, ATCAY, CNBD2, CTNNB1, ENDOG, MAP1A, NOS3, SKA2, SNX20, YWHAZ

Column: NIHMS1554664-supplement-Sup_DataSet_5.xlsx-GO_MS-Unnamed_344
Caption: top of the list by performing an incremental enrichment analysis (Methods, see Supplementary Data 4–**5**)  Supplementary Data 5 Gene ontologies of brain disorder risk genes based on cMAGMA
Genes (10): BRAF, FBXO22, HNRNPK, ITGB1, MTA1, NCKAP5L, OSR2, RAB8A, RBPJ, WDR81

Column: NIHMS1554664-supplement-Sup_DataSet_5.xlsx-GO_MS-Unnamed_345
Caption: top of the list by performing an incremental enrichment analysis (Methods, see Supplementary Data 4–**5**)  Supplementary Data 5 Gene ontologies of brain disorder risk genes based on cMAGMA
Genes (10): ARF6, CTHRC1, KLK4, NDUFV1, SKI, SLC8A1, STAT3, UBXN6, VIPAS39, WDR81

Column: NIHMS1554664-supplement-Sup_DataSet_5.xlsx-GO_MS-Unnamed_346
Caption: top of the list by performing an incremental enrichment analysis (Methods, see Supplementary Data 4–**5**)  Supplementary Data 5 Gene ontologies of brain disorder risk genes based on cMAGMA
Genes (10): ATF5, ATP5PD, CEP57L1, DUSP2, FXN, JCAD, KCTD5, KLK2, POU4F2, RILP

Column: NIHMS1554664-supplement-Sup_DataSet_5.xlsx-GO_MS-Unnamed_347
Caption: top of the list by performing an incremental enrichment analysis (Methods, see Supplementary Data 4–**5**)  Supplementary Data 5 Gene ontologies of brain disorder risk genes based on cMAGMA
Genes (10): CTNNB1, DACT1, DDB1, FRS2, NCK1, RP1L1, SDHAF2, THBS3, TIAL1, WDR81

Column: NIHMS1554664-supplement-Sup_DataSet_5.xlsx-GO_MS-Unnamed_348
Caption: top of the list by performing an incremental enrichment analysis (Methods, see Supplementary Data 4–**5**)  Supplementary Data 5 Gene ontologies of brain disorder risk genes based on cMAGMA
Genes (10): ATG4B, BOLL, CD320, CDC25C, DDIT4, ILK, PBK, TSC1, TUBA8, ZEB2

Column: NIHMS1554664-supplement-Sup_DataSet_5.xlsx-GO_MS-Unnamed_349
Caption: top of the list by performing an incremental enrichment analysis (Methods, see Supplementary Data 4–**5**)  Supplementary Data 5 Gene ontologies of brain disorder risk genes based on cMAGMA
Genes (10): ATG4B, DDX4, DNAH2, E2F7, HSP90B1, PPP1R9A, RNF187, STAT3, VPS37C, WNT10B

Column: NIHMS1554664-supplement-Sup_DataSet_5.xlsx-GO_MS-Unnamed_350
Caption: top of the list by performing an incremental enrichment analysis (Methods, see Supplementary Data 4–**5**)  Supplementary Data 5 Gene ontologies of brain disorder risk genes based on cMAGMA
Genes (10): BMP1, CATSPER3, KCTD6, KNTC1, NDUFS5, PLEKHA7, PSMC3, RAB4A, TM4SF4, USF1

Column: NIHMS1554664-supplement-Sup_DataSet_5.xlsx-GO_MS-Unnamed_351
Caption: top of the list by performing an incremental enrichment analysis (Methods, see Supplementary Data 4–**5**)  Supplementary Data 5 Gene ontologies of brain disorder risk genes based on cMAGMA
Genes (10): B2M, CDYL, CTRB1, LETM1, PINK1, RAB31, RNF181, SEPTIN9, SPINT1, ZFPM2

Column: NIHMS1554664-supplement-Sup_DataSet_5.xlsx-GO_MS-Unnamed_352
Caption: top of the list by performing an incremental enrichment analysis (Methods, see Supplementary Data 4–**5**)  Supplementary Data 5 Gene ontologies of brain disorder risk genes based on cMAGMA
Genes (10): ALCAM, BCL2L11, CTRB2, FAM110C, FBXW5, MFF, PPIB, SFTPC, SPIC, TMEM129

Column: NIHMS1554664-supplement-Sup_DataSet_5.xlsx-GO_MS-Unnamed_353
Caption: top of the list by performing an incremental enrichment analysis (Methods, see Supplementary Data 4–**5**)  Supplementary Data 5 Gene ontologies of brain disorder risk genes based on cMAGMA
Genes (10): ATP5ME, CDK1, DCHS1, DYNLT2, IFNAR2, KLK7, LDLRAD4, MERTK, UBE2V2, YWHAB

Column: NIHMS1554664-supplement-Sup_DataSet_5.xlsx-GO_MS-Unnamed_354
Caption: top of the list by performing an incremental enrichment analysis (Methods, see Supplementary Data 4–**5**)  Supplementary Data 5 Gene ontologies of brain disorder risk genes based on cMAGMA
Genes (10): ADRB2, CABYR, DNAH14, IL12A, NDEL1, PDIA3, PRELID1, S1PR1, SV2A, WNT10B

Column: NIHMS1554664-supplement-Sup_DataSet_5.xlsx-GO_MS-Unnamed_355
Caption: top of the list by performing an incremental enrichment analysis (Methods, see Supplementary Data 4–**5**)  Supplementary Data 5 Gene ontologies of brain disorder risk genes based on cMAGMA
Genes (10): ADIPOR1, ASZ1, INSR, KIF18B, MESP1, MRPL1, NSG1, SRP68, UBE2E1, YWHAG

Column: NIHMS1554664-supplement-Sup_DataSet_5.xlsx-GO_MS-Unnamed_356
Caption: top of the list by performing an incremental enrichment analysis (Methods, see Supplementary Data 4–**5**)  Supplementary Data 5 Gene ontologies of brain disorder risk genes based on cMAGMA
Genes (10): ACE, CTNNB1, CXADR, DFFB, DSCAM, GABARAP, KATNA1, SFTPB, SMAD3, USP38

Column: NIHMS1554664-supplement-Sup_DataSet_5.xlsx-GO_MS-Unnamed_357
Caption: top of the list by performing an incremental enrichment analysis (Methods, see Supplementary Data 4–**5**)  Supplementary Data 5 Gene ontologies of brain disorder risk genes based on cMAGMA
Genes (10): ADAMTS1, CALM3, IRF2, KIF24, NINJ2, NKX3-1, PARM1, SLN, STAT2, USP50

Column: NIHMS1554664-supplement-Sup_DataSet_5.xlsx-GO_MS-Unnamed_358
Caption: top of the list by performing an incremental enrichment analysis (Methods, see Supplementary Data 4–**5**)  Supplementary Data 5 Gene ontologies of brain disorder risk genes based on cMAGMA
Genes (10): BRSK1, CDK1, ENDOG, GABARAP, GAP43, HSPA4, MAPT, ODF1, PCSK9, XIRP1

Column: NIHMS1554664-supplement-Sup_DataSet_5.xlsx-GO_MS-Unnamed_359
Caption: top of the list by performing an incremental enrichment analysis (Methods, see Supplementary Data 4–**5**)  Supplementary Data 5 Gene ontologies of brain disorder risk genes based on cMAGMA
Genes (10): ADAM9, ADRB2, CDK1, IGF2, LAMB2, LRGUK, SHC1, SHTN1, TRIAP1, UBB

Column: NIHMS1554664-supplement-Sup_DataSet_5.xlsx-GO_MS-Unnamed_360
Caption: top of the list by performing an incremental enrichment analysis (Methods, see Supplementary Data 4–**5**)  Supplementary Data 5 Gene ontologies of brain disorder risk genes based on cMAGMA
Genes (10): ANKRD11, ANTXR1, CCL11, DYNC2H1, FCRL3, FMN2, LONRF2, NDUFA3, PYM1, SNTB2

Column: NIHMS1554664-supplement-Sup_DataSet_5.xlsx-GO_MS-Unnamed_361
Caption: top of the list by performing an incremental enrichment analysis (Methods, see Supplementary Data 4–**5**)  Supplementary Data 5 Gene ontologies of brain disorder risk genes based on cMAGMA
Genes (10): CYLC2, DNAH17, KIF5B, MFN1, NSG2, PRL, SH2B2, SPINT2, STXBP6, USP32

Column: NIHMS1554664-supplement-Sup_DataSet_5.xlsx-GO_MS-Unnamed_362
Caption: top of the list by performing an incremental enrichment analysis (Methods, see Supplementary Data 4–**5**)  Supplementary Data 5 Gene ontologies of brain disorder risk genes based on cMAGMA
Genes (10): C2CD3, KIF19, LMOD2, NAIF1, RARG, RNF139, SQSTM1, STX8, TDRD9, TM4SF20

Column: NIHMS1554664-supplement-Sup_DataSet_5.xlsx-GO_MS-Unnamed_363
Caption: top of the list by performing an incremental enrichment analysis (Methods, see Supplementary Data 4–**5**)  Supplementary Data 5 Gene ontologies of brain disorder risk genes based on cMAGMA
Genes (10): CTNNB1, DHCR7, DYNC1H1, INSR, LIMS1, MAML1, SHCBP1L, SOCS5, TMEM126B, UBB

Column: NIHMS1554664-supplement-Sup_DataSet_5.xlsx-GO_MS-Unnamed_364
Caption: top of the list by performing an incremental enrichment analysis (Methods, see Supplementary Data 4–**5**)  Supplementary Data 5 Gene ontologies of brain disorder risk genes based on cMAGMA
Genes (10): BCL2L1, BNC2, CD14, CTNND2, FBXL14, KIT, MRPL36, RBPJ, SRSF2, SVIL

Column: NIHMS1554664-supplement-Sup_DataSet_5.xlsx-GO_MS-Unnamed_365
Caption: top of the list by performing an incremental enrichment analysis (Methods, see Supplementary Data 4–**5**)  Supplementary Data 5 Gene ontologies of brain disorder risk genes based on cMAGMA
Genes (10): ALCAM, DBF4B, FOXI1, INSR, MRPL13, MYO5A, NLRP14, PTEN, RAPH1, SLC25A33

Column: NIHMS1554664-supplement-Sup_DataSet_5.xlsx-GO_MS-Unnamed_366
Caption: top of the list by performing an incremental enrichment analysis (Methods, see Supplementary Data 4–**5**)  Supplementary Data 5 Gene ontologies of brain disorder risk genes based on cMAGMA
Genes (10): ATP6V0E2, CYCS, DAG1, DNAH10, FANCC, GBX2, RACGAP1, RPS7, TPSAB1, YWHAG

Column: NIHMS1554664-supplement-Sup_DataSet_5.xlsx-GO_MS-Unnamed_367
Caption: top of the list by performing an incremental enrichment analysis (Methods, see Supplementary Data 4–**5**)  Supplementary Data 5 Gene ontologies of brain disorder risk genes based on cMAGMA
Genes (10): BSG, CD8B, CDC25C, ESRRA, HEG1, KIF13B, PDCD6IP, SEMA4C, TPCN2, USP19

Column: NIHMS1554664-supplement-Sup_DataSet_5.xlsx-GO_MS-Unnamed_368
Caption: top of the list by performing an incremental enrichment analysis (Methods, see Supplementary Data 4–**5**)  Supplementary Data 5 Gene ontologies of brain disorder risk genes based on cMAGMA
Genes (10): CAMK2N1, DNM3, KAT5, MTX1, PPP1CA, PRL, ROR2, SMAGP, SPATA2, STAT5B

Column: NIHMS1554664-supplement-Sup_DataSet_5.xlsx-GO_MS-Unnamed_369
Caption: top of the list by performing an incremental enrichment analysis (Methods, see Supplementary Data 4–**5**)  Supplementary Data 5 Gene ontologies of brain disorder risk genes based on cMAGMA
Genes (10): CDH2, CHCHD1, COMMD1, DEDD, MAPKAPK2, SIN3A, SPTBN2, TOMM20, TUBA3C, WASHC2C

Column: NIHMS1554664-supplement-Sup_DataSet_5.xlsx-GO_MS-Unnamed_370
Caption: top of the list by performing an incremental enrichment analysis (Methods, see Supplementary Data 4–**5**)  Supplementary Data 5 Gene ontologies of brain disorder risk genes based on cMAGMA
Genes (9): CNP, LEP, MRPL52, MYD88, NPM2, PDLIM5, RPS7, TRIB1, ZEB2

Column: NIHMS1554664-supplement-Sup_DataSet_5.xlsx-GO_MS-Unnamed_371
Caption: top of the list by performing an incremental enrichment analysis (Methods, see Supplementary Data 4–**5**)  Supplementary Data 5 Gene ontologies of brain disorder risk genes based on cMAGMA
Genes (10): CALM1, CCNYL1, FRMD5, LUZP1, M1AP, MICOS13, RHOD, SH3PXD2B, SMARCC1, WASHC2C

Column: NIHMS1554664-supplement-Sup_DataSet_5.xlsx-GO_MS-Unnamed_372
Caption: top of the list by performing an incremental enrichment analysis (Methods, see Supplementary Data 4–**5**)  Supplementary Data 5 Gene ontologies of brain disorder risk genes based on cMAGMA
Genes (10): CELF3, CFL1, COMMD1, FZD5, GPR149, PARL, PSMD1, TAPT1, TLN2, TOGARAM1

Column: NIHMS1554664-supplement-Sup_DataSet_5.xlsx-GO_MS-Unnamed_373
Caption: top of the list by performing an incremental enrichment analysis (Methods, see Supplementary Data 4–**5**)  Supplementary Data 5 Gene ontologies of brain disorder risk genes based on cMAGMA
Genes (10): ACE, ATG13, ATP1A1, GOLIM4, KLF11, MRPL57, NPPA, PRC1, RNF213, ZFPM2

Column: NIHMS1554664-supplement-Sup_DataSet_5.xlsx-GO_MS-Unnamed_374
Caption: top of the list by performing an incremental enrichment analysis (Methods, see Supplementary Data 4–**5**)  Supplementary Data 5 Gene ontologies of brain disorder risk genes based on cMAGMA
Genes (10): DCTN1, MARCHF3, NPR2, PLK3, SLC30A1, SMAD2, SMARCC1, SNTB1, TMEM70, TRAT1

Column: NIHMS1554664-supplement-Sup_DataSet_5.xlsx-GO_MS-Unnamed_375
Caption: top of the list by performing an incremental enrichment analysis (Methods, see Supplementary Data 4–**5**)  Supplementary Data 5 Gene ontologies of brain disorder risk genes based on cMAGMA
Genes (10): BSG, CADPS, KDF1, KRT8, MAP10, PLK3, REP15, RSPH1, TOMM5, UBXN2A

Column: NIHMS1554664-supplement-Sup_DataSet_5.xlsx-GO_MS-Unnamed_376
Caption: top of the list by performing an incremental enrichment analysis (Methods, see Supplementary Data 4–**5**)  Supplementary Data 5 Gene ontologies of brain disorder risk genes based on cMAGMA
Genes (10): FBXO45, GNB2, HSF2BP, RIMS2, SFN, SIX2, SPDYA, SPTBN2, TRAF6, TTLL13

Column: NIHMS1554664-supplement-Sup_DataSet_5.xlsx-GO_MS-Unnamed_377
Caption: top of the list by performing an incremental enrichment analysis (Methods, see Supplementary Data 4–**5**)  Supplementary Data 5 Gene ontologies of brain disorder risk genes based on cMAGMA
Genes (10): ARHGAP1, BNIP3, CAMK2N2, CFAP157, GLMN, HOXB9, MEX3C, MRPL11, SYNPO2, TTLL3

Column: NIHMS1554664-supplement-Sup_DataSet_5.xlsx-GO_MS-Unnamed_378
Caption: top of the list by performing an incremental enrichment analysis (Methods, see Supplementary Data 4–**5**)  Supplementary Data 5 Gene ontologies of brain disorder risk genes based on cMAGMA
Genes (10): ACOX1, BOK, CDC25A, FOXC2, HAUS3, KCTD13, PPP1CA, SH3PXD2B, TANC2, TMEM9B

Column: NIHMS1554664-supplement-Sup_DataSet_5.xlsx-GO_MS-Unnamed_379
Caption: top of the list by performing an incremental enrichment analysis (Methods, see Supplementary Data 4–**5**)  Supplementary Data 5 Gene ontologies of brain disorder risk genes based on cMAGMA
Genes (10): BDNF, EML6, JUNB, KLHL10, MRPS22, MTX3, PLEKHF2, RICTOR, RND1, UBE2C

Column: NIHMS1554664-supplement-Sup_DataSet_5.xlsx-GO_MS-Unnamed_380
Caption: top of the list by performing an incremental enrichment analysis (Methods, see Supplementary Data 4–**5**)  Supplementary Data 5 Gene ontologies of brain disorder risk genes based on cMAGMA
Genes (10): ANKRA2, CDK5R1, CHMP6, CHST11, CKAP5, CORO1B, KASH5, KIF4B, PSMD2, TIMM22

Column: NIHMS1554664-supplement-Sup_DataSet_5.xlsx-GO_MS-Unnamed_381
Caption: top of the list by performing an incremental enrichment analysis (Methods, see Supplementary Data 4–**5**)  Supplementary Data 5 Gene ontologies of brain disorder risk genes based on cMAGMA
Genes (10): ATG13, BASP1, BOK, CFL1, DACT2, DDIT3, HAUS5, KRT19, MIEF2, RACGAP1

Column: NIHMS1554664-supplement-Sup_DataSet_5.xlsx-GO_MS-Unnamed_382
Caption: top of the list by performing an incremental enrichment analysis (Methods, see Supplementary Data 4–**5**)  Supplementary Data 5 Gene ontologies of brain disorder risk genes based on cMAGMA
Genes (10): ARIH2, CCDC42, CDC26, CYP2A6, HOPX, IL31RA, MRPL48, RPL38, RUFY1, TYMS

Column: NIHMS1554664-supplement-Sup_DataSet_5.xlsx-GO_MS-Unnamed_383
Caption: top of the list by performing an incremental enrichment analysis (Methods, see Supplementary Data 4–**5**)  Supplementary Data 5 Gene ontologies of brain disorder risk genes based on cMAGMA
Genes (9): AURKAIP1, BCL2L1, CDK5, DAG1, JUN, MEIOB, SLC38A9, TRIM72, ULK1

Column: NIHMS1554664-supplement-Sup_DataSet_5.xlsx-GO_MS-Unnamed_384
Caption: top of the list by performing an incremental enrichment analysis (Methods, see Supplementary Data 4–**5**)  Supplementary Data 5 Gene ontologies of brain disorder risk genes based on cMAGMA
Genes (10): BPTF, CLVS1, CTDNEP1, GBA1, GJD4, MAN1B1, PLPP3, PTPRM, TUBB3, YWHAZ

Column: NIHMS1554664-supplement-Sup_DataSet_5.xlsx-GO_MS-Unnamed_385
Caption: top of the list by performing an incremental enrichment analysis (Methods, see Supplementary Data 4–**5**)  Supplementary Data 5 Gene ontologies of brain disorder risk genes based on cMAGMA
Genes (10): A2M, ACAD9, ARIH2, DYNLL2, FBXO39, PEAK1, RPS7, SNX18, SYK, TSSK3

Column: NIHMS1554664-supplement-Sup_DataSet_5.xlsx-GO_MS-Unnamed_386
Caption: top of the list by performing an incremental enrichment analysis (Methods, see Supplementary Data 4–**5**)  Supplementary Data 5 Gene ontologies of brain disorder risk genes based on cMAGMA
Genes (10): BNIP3, CFAP206, CSPG4, DACT1, FOXB1, MAGEF1, NDUFAF3, RCC2, TBL1XR1, WNT4

Column: NIHMS1554664-supplement-Sup_DataSet_5.xlsx-GO_MS-Unnamed_387
Caption: top of the list by performing an incremental enrichment analysis (Methods, see Supplementary Data 4–**5**)  Supplementary Data 5 Gene ontologies of brain disorder risk genes based on cMAGMA
Genes (9): ARIH2, CEBPB, CIDEA, JUP, NDUFV2, PRDX3, SLITRK1, TDRD5, TMEM150B

Column: NIHMS1554664-supplement-Sup_DataSet_5.xlsx-GO_MS-Unnamed_388
Caption: top of the list by performing an incremental enrichment analysis (Methods, see Supplementary Data 4–**5**)  Supplementary Data 5 Gene ontologies of brain disorder risk genes based on cMAGMA
Genes (9): ANKRD2, BOK, DES, ERBB4, HINFP, INHBB, TBL1XR1, TMEM11, ZNRF2

Column: NIHMS1554664-supplement-Sup_DataSet_5.xlsx-GO_MS-Unnamed_389
Caption: top of the list by performing an incremental enrichment analysis (Methods, see Supplementary Data 4–**5**)  Supplementary Data 5 Gene ontologies of brain disorder risk genes based on cMAGMA
Genes (9): CADM2, CFL1, COX14, GBA1, HPGDS, PRF1, PSAPL1, SMCR8, SPRED1
